Paper: PMC13750153
Gene lists read by software from the paper's tables and supplementary files (Rummagene). Names were converted to human gene symbols, whatever the organism studied; row order is not kept.

Column: v1.xml-Table_10-Item
Genes (9): CD14, CLDN1, MUC2, NOD1, NOD2, OCLN, TJP1, TLR2, TLR4

Column: skag345_supplementary_data.pdf-0-Item1
Genes (10): CD14, CLDN1, GAPDH, MUC2, NOD1, NOD2, OCLN, TJP1, TLR2, TLR4
